Paper: PMC9418738
Gene lists read by software from the paper's tables and supplementary files (Rummagene). Names were converted to human gene symbols, whatever the organism studied; row order is not kept.

Column: mmc2.xlsx-Sheet1-Unnamed_1
Caption: 1,858 genes were involved, respectively, and many have previously been identified as tumor-associated genes (**Table S3**)  Table S3. List of genes detected by Gistic
Genes (7): ANO1, FADD, FGF19, FGF3, FGF4, LTO1, PPFIA1

Column: mmc2.xlsx-Sheet1-Unnamed_6
Caption: 1,858 genes were involved, respectively, and many have previously been identified as tumor-associated genes (**Table S3**)  Table S3. List of genes detected by Gistic
Genes (10): CCT6A, CHCHD2, LANCL2, MRPS17, NIPSNAP2, PHKG1, PSPH, SUMF2, VOPP1, ZNF713

Column: mmc2.xlsx-Sheet1-Unnamed_8
Caption: 1,858 genes were involved, respectively, and many have previously been identified as tumor-associated genes (**Table S3**)  Table S3. List of genes detected by Gistic
Genes (8): BRMS1L, INSM2, MBIP, NKX2-1, NKX2-8, PAX9, RALGAPA1, SLC25A21

Column: mmc2.xlsx-Sheet1-Unnamed_9
Caption: 1,858 genes were involved, respectively, and many have previously been identified as tumor-associated genes (**Table S3**)  Table S3. List of genes detected by Gistic
Genes (6): GFRAL, HCRTR2, HMGCLL1, MLIP, SACK1B, TINAG

Column: mmc2.xlsx-Sheet1-Unnamed_10
Caption: 1,858 genes were involved, respectively, and many have previously been identified as tumor-associated genes (**Table S3**)  Table S3. List of genes detected by Gistic
Genes (19): ADGRA2, ADRB3, ASH2L, BAG4, BRF2, DDHD2, EIF4EBP1, ERLIN2, FGFR1, GOT1L1, KCNU1, LETM2, LSM1, NSD3, PLPBP, PLPP5, RAB11FIP1, STAR, ZNF703

Column: mmc2.xlsx-Sheet1-Unnamed_12
Caption: 1,858 genes were involved, respectively, and many have previously been identified as tumor-associated genes (**Table S3**)  Table S3. List of genes detected by Gistic
Genes (9): CDCA7, CIRSR, GPR155, MAP3K20, OLA1, RAPGEF4, SCRN3, SP3, SP9

Column: mmc2.xlsx-Sheet1-Unnamed_13
Caption: 1,858 genes were involved, respectively, and many have previously been identified as tumor-associated genes (**Table S3**)  Table S3. List of genes detected by Gistic
Genes (25): AHRR, BRD9, CCDC127, CEP72, CLPTM1L, EXOC3, IRX2, IRX4, LPCAT1, LRRC14B, MRPL36, NDUFS6, NKD2, PDCD6, PLEKHG4B, SDHA, SLC12A7, SLC6A18, SLC6A19, SLC6A3, SLC9A3, TERT, TPPP, TRIP13, ZDHHC11

Column: mmc2.xlsx-Sheet1-Unnamed_14
Caption: 1,858 genes were involved, respectively, and many have previously been identified as tumor-associated genes (**Table S3**)  Table S3. List of genes detected by Gistic
Genes (28): ADAMTS3, AFM, AFP, ALB, ANKRD17, AREG, BTC, CDKL2, COX18, CXCL1, CXCL2, CXCL3, CXCL5, CXCL6, CXCL8, EPGN, EREG, GC, MTHFD2L, NPFFR2, ODAPH, PARM1, PF4, PF4V1, PPBP, RASSF6, RCHY1, THAP6

Column: mmc2.xlsx-Sheet1-Unnamed_15
Caption: 1,858 genes were involved, respectively, and many have previously been identified as tumor-associated genes (**Table S3**)  Table S3. List of genes detected by Gistic
Genes (24): ACTN4, C19orf33, CATSPERG, DPF1, EIF3K, GGN, KCNK6, MAP4K1, PPP1R14A, PSMD8, RASGRP4, RYR1, SIPA1L3, SPINT2, SPRED3, TSLIG3C, WDR87, YIF1B, ZFP30, ZNF540, ZNF571, ZNF573, ZNF607, ZNF793

Column: mmc2.xlsx-Sheet1-Unnamed_16
Caption: 1,858 genes were involved, respectively, and many have previously been identified as tumor-associated genes (**Table S3**)  Table S3. List of genes detected by Gistic
Genes (34): BMP8A, BMP8B, CAP1, CITED4, COL9A2, CTPS1, EDN2, EXO5, FOXJ3, GUCA2A, GUCA2B, HEYL, HIVEP3, HPCAL4, KCNQ4, MFSD2A, MYCL, NFYC, NT5C1A, OXCT2, PABPC4, PPIE, PPT1, RIMS3, RLF, SCMH1, SLFNL1, SMAP2, TMCO2, TRIT1, ZFP69, ZFP69B, ZMPSTE24, ZNF684

Column: mmc2.xlsx-Sheet1-Unnamed_17
Caption: 1,858 genes were involved, respectively, and many have previously been identified as tumor-associated genes (**Table S3**)  Table S3. List of genes detected by Gistic
Genes (177): ABCC5, ABCF3, ACAP2, ACTL6A, ACTRT3, ADIPOQ, AHSG, ALG3, AP2M1, APOD, ATP11B, ATP13A3, ATP13A4, ATP13A5, B3GNT5, BCHE, BCL6, BDH1, C3orf70, CAMK2N2, CCDC39, CCDC50, CEP19, CHRD, CLCN2, CLDN1, CLDN11, CLDN16, CPN2, CRYGS, DCUN1D1, DGKG, DLG1, DNAJB11, DNAJC19, DRC9, DVL3, DYNLT2B, ECE2, ECT2, EHHADH, EIF2B5, EIF4A2, EIF4G1, EIF5A2, EPHB3, ETV5, FAM131A, FAM43A, FBXO45, FETUB, FGF12, FNDC3B, FXR1, FYTTD1, GHSR, GMNC, GNB4, GOLIM4, GP5, GPR160, HES1, HRG, HTR3C, HTR3D, HTR3E, IGF2BP2, IL1RAP, KCNMB2, KCNMB3, KLHL24, KLHL6, KNG1, LAMP3, LIPH, LMLN, LPP, LRCH3, LRRC15, LRRC31, LRRC34, LRRIQ4, LSG1, MAGEF1, MAP3K13, MAP6D1, MASP1, MB21D2, MCCC1, MCF2L2, MECOM, MELTF, MFN1, MRPL47, MUC20, MUC4, MYNN, NAALADL2, NCBP2, NCEH1, NDUFB5, NLGN1, NRROS, OPA1, OSTN, P3H2, PAK2, PARL, PCYT1A, PDCD10, PEX5L, PHC3, PIGX, PIGZ, PIK3CA, PLAAT1, PLD1, POLR2H, PPP1R2, PRKCI, PSMD2, PYDC2, RFC4, RNF168, RPL22L1, RPL35A, RPL39L, RTP1, RTP2, RTP4, RUBCN, SAMD7, SEC62, SENP2, SENP5, SERPINI1, SERPINI2, SI, SKIL, SLC2A2, SLC51A, SLC7A14, SLITRK3, SMCO1, SOX2, SPATA16, SST, ST6GAL1, TBCCD1, TBL1XR1, TFRC, THPO, TM4SF19, TMEM207, TMEM212, TMEM41A, TMEM44, TNFSF10, TNIK, TNK2, TP63, TPRG1, TRA2B, TTC14, UBXN7, USP13, UTS2B, VPS8, VWA5B2, WDR49, WDR53, XXYLT1, YEATS2, ZBBX, ZDHHC19, ZMAT3, ZNF639

Column: mmc2.xlsx-Sheet1-Unnamed_18
Caption: 1,858 genes were involved, respectively, and many have previously been identified as tumor-associated genes (**Table S3**)  Table S3. List of genes detected by Gistic
Genes (8): B4GALNT3, CCDC77, IQSEC3, KDM5A, NINJ2, SLC6A12, SLC6A13, WNK1

Column: mmc2.xlsx-Sheet1-Unnamed_22
Caption: 1,858 genes were involved, respectively, and many have previously been identified as tumor-associated genes (**Table S3**)  Table S3. List of genes detected by Gistic
Genes (128): ADORA3, AHCYL1, AKNAD1, ALX3, AMIGO1, AMPD1, AMPD2, AMY1A, AMY1B, AMY1C, AMY2A, AMY2B, AP4B1, ATP1A1, ATP5PB, ATXN7L2, BCAS2, BCL2L15, C1orf162, CAPZA1, CASQ2, CD101, CD2, CD53, CD58, CELSR2, CEPT1, CFAP276, CHI3L2, CHIA, CIMAP3, CLCC1, COL11A1, CSDE1, CSF1, CTTNBP2NL, CYB561D1, DCLRE1B, DDX20, DENND2C, DENND2D, DRAM2, EEIG2, ELAPOR1, EPS8L3, FNDC7, GDAP2, GNAI3, GNAT2, GPR61, GPSM2, GSTM1, GSTM2, GSTM3, GSTM4, GSTM5, HENMT1, HIPK1, IGSF3, INKA2, KCNA10, KCNA2, KCNA3, KCNC4, KCND3, LAMTOR5, LRIF1, LRIG2, MAB21L3, MAGI3, MAN1A2, MOV10, MYBPHL, NBPF4, NBPF6, NGF, NHLH2, NRAS, NTNG1, OLFML3, OVGP1, PHTF1, PPM1J, PRMT6, PROK1, PRPF38B, PSMA5, PSRC1, PTGFRN, PTPN22, RAP1A, RBM15, RHOC, RNPC3, RSBN1, SIKE1, SLC16A1, SLC16A4, SLC22A15, SLC25A24, SLC6A17, SORT1, SPAG17, ST7L, STRIP1, STXBP3, SYCP1, SYPL2, SYT6, TAF13, TAFA3, TBX15, TENT5C, TMEM167B, TRIM33, TRIM45, TSHB, TSPAN2, TTF2, UBL4B, VANGL1, VAV3, VTCN1, WARS2, WDR3, WDR47, WDR77, WNT2B

Column: mmc2.xlsx-Sheet1-Unnamed_24
Caption: 1,858 genes were involved, respectively, and many have previously been identified as tumor-associated genes (**Table S3**)  Table S3. List of genes detected by Gistic
Genes (53): ADNP2, ATP9B, BCL2, C18orf63, CBLN2, CCDC102B, CD226, CDH19, CDH7, CNDP1, CNDP2, CTDP1, CYB5A, DIPK1C, DOK6, DSEL, FBXO15, GALR1, HMSD, HSBP1L1, KCNG2, KDSR, MBP, NETO1, NFATC1, PARD6G, PHLPP1, PTGR3, RBFA, RTTN, SALL3, SERPINB10, SERPINB11, SERPINB12, SERPINB13, SERPINB2, SERPINB3, SERPINB4, SERPINB5, SERPINB7, SERPINB8, SLC66A2, SMIM21, SOCS6, TIMM21, TMX3, TSHZ1, TXNL4A, VPS4B, ZCCHC2, ZNF236, ZNF407, ZNF516

Column: mmc2.xlsx-Sheet1-Unnamed_26
Caption: 1,858 genes were involved, respectively, and many have previously been identified as tumor-associated genes (**Table S3**)  Table S3. List of genes detected by Gistic
Genes (26): AK3, CDC37L1, DMRT1, DMRT2, DMRT3, DOCK8, FOXD4, GLIS3, INSL4, INSL6, JAK2, KANK1, KCNV2, PLGRKT, PLPP6, PUM3, RCL1, RFX3, RLN1, RLN2, SLC1A1, SMARCA2, SPATA6L, VLDLR, WASHC1, ZNG1A

Column: mmc2.xlsx-Sheet1-Unnamed_29
Caption: 1,858 genes were involved, respectively, and many have previously been identified as tumor-associated genes (**Table S3**)  Table S3. List of genes detected by Gistic
Genes (20): ASXL3, C18orf21, CCDC178, CELF4, DTNA, ELP2, FHOD3, GALNT1, INO80C, KIAA1328, MAPRE2, MOCOS, NOL4, RPRD1A, SLC39A6, TPGS2, ZNF24, ZNF396, ZNF397, ZSCAN30

Column: mmc2.xlsx-Sheet1-Unnamed_30
Caption: 1,858 genes were involved, respectively, and many have previously been identified as tumor-associated genes (**Table S3**)  Table S3. List of genes detected by Gistic
Genes (62): ACR, ADM2, ALG12, ARHGAP8, ARSA, ATXN10, BRD1, CDPF1, CELSR1, CERK, CHKB, CIMAP1B, CPT1B, CRELD2, DENND6B, FBLN1, GRAMD4, GTSE1, HDAC10, IL17REL, KIAA0930, KLHDC7B, LMF2, MAPK11, MAPK12, MAPK8IP2, MIOX, MLC1, MOV10L1, NCAPH2, NUP50, PANX2, PARVG, PHF21B, PIM3, PKDREJ, PLXNB2, PPARA, PPP6R2, PRR5, PRR5-ARHGAP8, RABL2B, RIBC2, RTL6, SBF1, SCO2, SELENOO, SHANK3, SHISAL1, SIRAL2, SMC1B, SYCE3, TAFA5, TBC1D22A, TRABD, TRMU, TTC38, TUBGCP6, TYMP, UPK3A, WNT7B, ZBED4

Column: mmc2.xlsx-Sheet1-Unnamed_31
Caption: 1,858 genes were involved, respectively, and many have previously been identified as tumor-associated genes (**Table S3**)  Table S3. List of genes detected by Gistic
Genes (85): ACSM6, ACTA2, ADIRF, ALDH18A1, ANKRD1, ANKRD22, ATAD1, BLNK, BMPR1A, BTAF1, CC2D2B, CCNJ, CEP55, CH25H, CPEB3, CYP26A1, CYP26C1, CYP2C18, CYP2C19, CYP2C8, CYP2C9, DNTT, ENTPD1, EXOC6, FAM25A, FAS, FFAR4, FGFBP3, FRA10AC1, GLUD1, HECTD2, HELLS, HHEX, HTR7, IDE, IFIT1, IFIT1B, IFIT2, IFIT3, IFIT5, KIF11, KIF20B, KLLN, LCOR, LDB3, LGI1, LIPA, LIPF, LIPJ, LIPK, LIPM, LIPN, MINPP1, MMRN2, MYOF, NOC3L, NUTM2A, NUTM2D, OPALIN, OPN4, PANK1, PAPSS2, PCGF5, PDE6C, PDLIM1, PIK3AP1, PLCE1, PPP1R3C, PTEN, RBP4, RNLS, RPP30, SHLD2, SLC16A12, SLC35G1, SNCG, SORBS1, STAMBPL1, TBC1D12, TCTN3, TLL2, TM9SF3, TNKS2, WAPL, ZNF518A

Column: mmc2.xlsx-Sheet1-Unnamed_32
Caption: 1,858 genes were involved, respectively, and many have previously been identified as tumor-associated genes (**Table S3**)  Table S3. List of genes detected by Gistic
Genes (9): CYP4V2, F11, FAM149A, FAT1, KLKB1, MTNR1A, PDLIM3, SORBS2, TLR3

Column: mmc2.xlsx-Sheet1-Unnamed_33
Caption: 1,858 genes were involved, respectively, and many have previously been identified as tumor-associated genes (**Table S3**)  Table S3. List of genes detected by Gistic
Genes (77): ABCB8, ABCF2, ACTR3B, ACTR3C, AGAP3, ASB10, ASIC3, ATG9B, ATP6V0E2, C7orf33, CDK5, CHPF2, CNPY1, CNTNAP2, CRYGN, CUL1, DNAJB6, DPP6, DYNC2I1, EN2, ESYT2, EZH2, FASTK, GALNT11, GALNTL5, GBX1, GIMAP1, GIMAP1-GIMAP5, GIMAP2, GIMAP4, GIMAP5, GIMAP6, GIMAP7, GIMAP8, HTR5A, INSIG1, KCNH2, KMT2C, KRABD3, LMBR1, LOC728743, LRRC61, MNX1, NCAPG2, NOM1, NOS3, NUB1, PAXIP1, PDIA4, PRKAG2, PTPRN2, RARRES2, RBM33, REPIN1, RHEB, RNF32, SHH, SLC4A2, SMARCD3, TMEM176A, TMEM176B, TMUB1, UBE3C, VIPR2, WDR86, XRCC2, ZNF212, ZNF282, ZNF398, ZNF425, ZNF467, ZNF746, ZNF775, ZNF777, ZNF783, ZNF786, ZNF862

Column: mmc2.xlsx-Sheet1-Unnamed_35
Caption: 1,858 genes were involved, respectively, and many have previously been identified as tumor-associated genes (**Table S3**)  Table S3. List of genes detected by Gistic
Genes (162): ACOT12, ACTBL2, ADAMTS6, AGGF1, ANKRA2, ANKRD31, ANKRD34B, ANKRD55, AP3B1, ARHGEF28, ARL15, ARSB, ATG10, BDP1, BHMT, BHMT2, BTF3, CARTPT, CCDC125, CCNB1, CCNH, CCNO, CD180, CDC20B, CDK7, CENPH, CENPK, CERT1, CETN3, CKMT2, CMYA5, COX7C, CRHBP, CWC27, DDX4, DEPDC1B, DHFR, DHX29, DIMT1, DMGDH, EDIL3, ELOVL7, EMB, ENC1, ERBIN, ERCC8, ESM1, F2R, F2RL1, F2RL2, FAM151B, FAM169A, FCHO2, FOXD1, FST, GAPT, GCNT4, GFM2, GPBP1, GPX8, GTF2H2, GTF2H2C, GTF2H2C_2, GZMA, GZMK, HAPLN1, HEXB, HMGCR, HOMER1, HSPB3, HTR1A, IL31RA, IL6ST, IPO11, IQGAP2, ISL1, ITGA1, ITGA2, JMY, KGD4, KIF2A, LHFPL2, LRRC70, MAP1B, MAP3K1, MARVELD2, MAST4, MBLAC2, MCCC2, MCIDAS, MEF2C, MIER3, MOCS2, MRPS27, MSH3, MTREX, MTX3, NAIP, NDUFAF2, NDUFS4, NLN, NSA2, OCLN, OTP, PARP8, PDE4D, PDE8B, PELO, PIK3R1, PLK2, PLPP1, POC5, POLK, POLR3G, PPWD1, PTCD2, RAB3C, RAD17, RASA1, RASGRF2, RGS7BP, RNF180, RPS23, S100Z, SCAMP1, SERF1A, SERF1B, SERINC5, SETD9, SGTB, SHISAL2B, SLC30A5, SLC38A9, SMIM15, SMN1, SMN2, SNX18, SPZ1, SREK1, SREK1IP1, SSBP2, SV2C, TAF9, TBCA, TENT2, THBS4, TMEM161B, TMEM167A, TMEM171, TMEM174, TNPO1, TRAPPC13, TRIM23, UTP15, VCAN, WDR41, XRCC4, ZBED3, ZCCHC9, ZFYVE16, ZNF366, ZSWIM6

Column: mmc2.xlsx-Sheet1-Unnamed_36
Caption: 1,858 genes were involved, respectively, and many have previously been identified as tumor-associated genes (**Table S3**)  Table S3. List of genes detected by Gistic
Genes (197): AKAP11, ALG11, ALG5, ALOX5AP, AMER2, ARL11, ATP12A, ATP7B, ATP8A2, B3GLCT, BRCA2, C1QTNF9, C1QTNF9B, CAB39L, CBY2, CCDC122, CCDC169, CCDC169-SOHLH2, CCDC70, CCNA1, CDADC1, CDK8, CDX2, CKAP2, CNMD, COG3, COG6, CPAP, CPB2, CRYL1, CSNK1A1L, CYSLTR2, DCLK1, DGKH, DHRS12, DIAPH3, DLEU7, DNAJC15, EBPL, EEF1AKMT1, ELF1, ENOX1, EPSTI1, ERICH6B, ESD, EXOSC8, FAM124A, FAM216B, FGF9, FLT1, FLT3, FNDC3A, FOXO1, FREM2, FRY, GJA3, GJB2, GJB6, GPALPP1, GPR12, GSX1, GTF2F2, GTF3A, HMGB1, HNRNPA1L2, HSPH1, HTR2A, IFT88, IL17D, INTS6, ITM2B, KATNAL1, KBTBD6, KBTBD7, KCNRG, KCTD4, KL, KLHL1, KPNA3, LACC1, LATS2, LCP1, LHFPL6, LNX2, LPAR6, LRCH1, MAB21L1, MED4, MEDAG, MICU2, MIPEP, MLNR, MPHOSPH8, MRPL57, MRPS31, MTIF3, MTMR6, MTRF1, MTUS2, N4BP2L1, N4BP2L2, NAA16, NBEA, NEK3, NEK5, NHLRC3, NUDT15, NUFIP1, NUP58, OLFM4, PABPC3, PAN3, PARP4, PCDH17, PCDH20, PCDH8, PCDH9, PDS5B, PDX1, PHF11, POLR1D, POMP, POSTN, PROSER1, PRR20A, PRR20B, PRR20C, PRR20D, PRR20E, PSPC1, RASL11A, RB1, RCBTB1, RCBTB2, RFC3, RFXAP, RGCC, RNASEH2B, RNF17, RNF6, RPL21, RUBCNL, RXFP2, SACS, SAP18, SERP2, SERPINE3, SERTM1, SETDB2, SGCG, SHISA2, SIAH3, SKA3, SLC25A15, SLC25A30, SLC46A3, SLC7A1, SMAD9, SOHLH2, SPART, SPATA13, SPRYD7, STARD13, STOML3, SUCLA2, SUGT1, SUPT20H, TDRD3, TEX26, THSD1, TMEM272, TNFRSF19, TNFSF11, TPT1, TPTE2, TRIM13, TRPC4, TSC22D1, TTL, TUBA3C, UBL3, UFM1, URAD, USP12, USPL1, UTP14C, VPS36, VWA8, WASF3, WBP4, WDFY2, XPO4, ZAR1L, ZC3H13, ZDHHC20, ZMYM2, ZMYM5

Column: mmc2.xlsx-Sheet1-Unnamed_38
Caption: 1,858 genes were involved, respectively, and many have previously been identified as tumor-associated genes (**Table S3**)  Table S3. List of genes detected by Gistic
Genes (125): ANO9, AP2A2, ART1, ART5, ASCL2, B4GALNT4, BET1L, BRSK2, C11orf21, CARS1, CD151, CD81, CDHR5, CDKN1C, CEND1, CHID1, CHRNA10, CIMAP1A, CRACR2B, CTSD, DEAF1, DRD4, DUSP8, EPS8L2, GATD1, HBB, HBD, HBE1, HBG1, HBG2, HRAS, IFITM1, IFITM10, IFITM2, IFITM3, IFITM5, IGF2, INS, INS-IGF2, IRF7, KCNQ1, KRTAP5-1, KRTAP5-2, KRTAP5-3, KRTAP5-4, KRTAP5-5, KRTAP5-6, LMNTD2, LRRC56, LSP1, MMP26, MOB2, MRGPRE, MRGPRG, MRPL23, MUC2, MUC5B, MUC6, NAP1L4, NLRP6, NUP98, OR51A2, OR51A4, OR51A7, OR51B4, OR51D1, OR51E1, OR51E2, OR51F1, OR51F2, OR51G1, OR51G2, OR51L1, OR51S1, OR51T1, OR51V1, OR52A1, OR52A5, OR52B4, OR52E2, OR52I1, OR52I2, OR52J3, OR52K1, OR52K2, OR52M1, OR52R1, OSBPL5, PGAP2, PGGHG, PHLDA2, PHRF1, PIDD1, PKP3, PNPLA2, POLR2L, PSMD13, PTDSS2, RASSF7, RHOG, RIC8A, RNH1, RPLP2, RRM1, SCGB1C1, SCT, SIGIRR, SIRT3, SLC25A22, SLC67A1, STIM1, SYT8, TALDO1, TH, TMEM80, TNNI2, TNNT3, TOLLIP, TRIM21, TRIM68, TRPM5, TSPAN32, TSPAN4, TSSC4, ZNF195

Column: mmc2.xlsx-Sheet1-Unnamed_43
Caption: 1,858 genes were involved, respectively, and many have previously been identified as tumor-associated genes (**Table S3**)  Table S3. List of genes detected by Gistic
Genes (249): AASDHPPT, ABCG4, ACAD8, ACAT1, ACRV1, ADAMTS15, ADAMTS8, ALG9, ALKBH8, ANKK1, APLP2, APOA1, APOA4, APOA5, APOC3, ARCN1, ARHGAP20, ARHGAP32, ARHGEF12, ATM, ATP5MG, B3GAT1, BACE1, BARX2, BCL9L, BCO2, BLID, BSX, BTG4, BUD13, C11orf52, C11orf65, C11orf71, C11orf87, C1QTNF5, C2CD2L, CADM1, CARD16, CARD18, CASP1, CASP12, CASP4, CASP5, CBL, CCDC15, CD3D, CD3E, CD3G, CDON, CENATAC, CEP164, CFAP68, CHEK1, CLDN25, CLMP, CRTAM, CRYAB, CUL5, CWF19L2, CXCR5, DCPS, DDI1, DDX10, DDX25, DDX6, DIXDC1, DLAT, DPAGT1, DRC12, DRD2, DSCAML1, EI24, ELMOD1, ESAM, ETS1, EXPH5, FDX1, FDXACB1, FEZ1, FLI1, FOXR1, FOXRED1, FXYD2, FXYD6, FXYD6-FXYD2, FYRD1, GLB1L2, GLB1L3, GRAMD1B, GRIA4, GRIK4, GUCY1A2, H2AX, HEPACAM, HEPN1, HINFP, HMBS, HOATZ, HSPA8, HSPB2, HTR3A, HTR3B, HYLS1, HYOU1, IFT46, IGSF9B, IL10RA, IL18, JAM3, JAML, JHY, KBTBD3, KCNJ1, KCNJ5, KIRREL3, KMT2A, LAYN, MCAM, MFRP, MPZL2, MPZL3, MSANTD2, MSANTD4, NCAM1, NCAPD3, NECTIN1, NFRKB, NHERF4, NKAPD1, NLRX1, NNMT, NPAT, NRGN, NTM, NXPE1, NXPE2, NXPE4, OAF, OPCML, OR10G4, OR10G7, OR10G8, OR10G9, OR10S1, OR4D5, OR6M1, OR6T1, OR6X1, OR8A1, OR8B12, OR8B2, OR8B3, OR8B4, OR8B8, OR8D1, OR8D2, OR8D4, OR8G1, OR8G5, PAFAH1B2, PANX3, PATE1, PATE2, PATE3, PATE4, PCSK7, PDGFD, PHLDB1, PIH1D2, PKNOX2, PLET1, POGLUT3, POU2AF1, POU2AF2, POU2AF3, POU2F3, PPP2R1B, PRDM10, PTS, PUS3, RAB39A, RBM7, RDX, REXO2, RNF214, RNF26, ROBO3, ROBO4, RPS25, RPUSD4, SC5D, SCN2B, SCN3B, SCN4B, SDHD, SIAE, SIDT2, SIK2, SIK3, SIRAL1, SLC35F2, SLC37A2, SLC37A4, SLN, SNX19, SORL1, SPA17, SPATA19, SRPRA, ST14, ST3GAL4, STT3A, TAGLN, TBCEL, TECTA, TEX12, THY1, THYN1, TIMM8B, TIRAP, TLCD5, TMEM218, TMEM225, TMEM25, TMEM45B, TMPRSS13, TMPRSS4, TMPRSS5, TP53AIP1, TRAPPC4, TREH, TRIM29, TTC12, TTC36, UBASH3B, UBE4A, UPK2, USP2, USP28, VPS11, VPS26B, VSIG2, VWA5A, ZBTB16, ZBTB44, ZC3H12C, ZNF202, ZPR1, ZW10
